Source: Rummagene, which extracts columns of genes from supplementary tables. Genes are given as human symbols even where the study used another organism, and not in the table's order.

Genes (99): AQP1, TAGLN2, FXR1, TIA1, IFI27, NCBP2, ANXA3, CCT6A, PECAM1, NMI, RRM2, LGALS9, CRIP2, EZH2, ICAM1, CCNA2, TOP2A, MELK, TIE1, HAX1, RANBP1, SAT1, ACTL6A, HSP90AB1, DNMT1, PTH1R, EIF2B5, CCNB1, ICAM2, SLK, COL11A1, RNASEH2A, SELENOP, MCM6, SMC3, RAN, SNRPE, RNPS1, NME2, NME1, MCM4, TSPO, MCM3, CCT3, ENG, POLE3, VPS72, FCER1G, MCM2, PLK1, MCM5, XRCC5, HCK, PARP1, PCBP2, MTHFD2, PAFAH1B3, MDK, ANP32B, CSE1L, FERMT2, ACE, HMGB3, MOGS, AGER, EPHB4, RRM1, MCM7, NASP, NDUFB5, ERH, CCNB2, CBX1, CD93, MSH6, CLIC4, CCT5, MGLL, IL4R, RPS2, CHD4, ATP9A, H2AX, GRK5, PMP22, MARCKSL1, ZC3H15, ABCG1, CAD, DLGAP5, PTTG1, BAZ1B, SMS, MVP, RARRES2, MORF4L2, HNRNPA1, HSPD1, H2AZ1
Column: pmed.0030232.sd001.xls-Top100Genes_PC1load-Gene_Symbol
Caption: ( Figure 3). A functionally annotated list of the 596 genes is included ( **Dataset S1**)  Annotated 596-Gene Set with Extra Annotation for Top 100 Genes(514 KB XLS)  Click here for additional data file

Paper: PMC1483910
